Paper: PMC5086255
Gene lists read by software from the paper's tables and supplementary files (Rummagene). Names were converted to human gene symbols, whatever the organism studied; row order is not kept.

Column: v1.xml-Table_1-Category
Genes (7): KCNQ1 FXN TAFAZZIN SCN5A KCNH2 TGFB3 CACNA1C

Column: v1.xml-Table_1-Disease
Genes (15): RYR2 PKP2 LMNA PLN CACNA1C SCN5A MYBPC3 KCNH2 GAA FXN DES MYH7 KCNQ1 PTPN11 TNNT2
